Source: Rummagene, which extracts columns of genes from supplementary tables. Genes are given as human symbols even where the study used another organism, and not in the table's order.

Genes (5): METTL8 MT1F NCKAP1 PCBP1 PIK3C2G
Column: btae605.nxml-Table_1-Feature_gene

Paper: PMC11639179
